Paper: PMC3695006
Gene lists read by software from the paper's tables and supplementary files (Rummagene). Names were converted to human gene symbols, whatever the organism studied; row order is not kept.

Column: pone.0067312.s002.xls-Sheet1-Symbol_1
Caption: could also be a possible target of the ten miRNAs. Results are shown in **Table S2**  Predicted targets of the miRNAs that were significantly changed in sleeping sickness samples. Only mRNAs that also showed a change in expression are included.(XLS)  Click here for additional data file
Genes (34): ACSL6 ACSS2 ADORA1 ARF4 BCL2L1 CXCL11 EIF2S1 EPB41 FZD7 GADD45A GPR146 GPR179 MAPK10 MED15 MET NF2 NKX3-1 PIK3R1 PLA2G4D PPM1A PRKAB1 PTGER3 PTPRA PTPRG RFXAP SF3A1 SPTBN2 SPTLC1 TFPI TIMP2 TSPAN7 UBE2V1 UBE4B UBQLN1

Column: pone.0067312.s001.xlsx-Regulated_genes-Gene_name; pone.0067312.s001.xlsx-Gene_functions-Gene_ID
Caption: only 56 were more than 2-fold decreased and none was more than 2-fold increased (**Table S1**)  mRNAs with significantly altered abundance in sleeping sickness patients. Sheet 1: Results for individual patients are shown, with a corresponding result for pooled controls. Sheet 2: Annotations from GeneCARD for the regulated genes.(XLSX)  Click here for additional data file
Genes (365): AARS2 ABCG1 ACOT11 ACP4 ACSL6 ACSS2 ACTRT2 ADAM29 ADORA1 AGPS ALAS2 ALX3 AOC2 ARAP1 ARF4 ARL4A ARRDC3 ARSD ART1 ASS1 ATP13A2 ATP6V0D2 ATXN1L BCL2L1 BCL2L14 BEX3 BPGM BUD13 BUD23 C22orf15 C8orf48 CACNB1 CALN1 CAMSAP1 CARD6 CBX3 CCDC51 CCL15 CCL21 CCNDBP1 CCNI2 CCNT2 CCS CD34 CDCP1 CDH20 CDKL1 CDYL2 CEACAM21 CENPV CEP164 CERK CFAP46 CHMP1B CIDEA CIMAP3 CIMIP4 CLEC12A CLRN1 CMAS CMIP COL17A1 CORO2A CPM CPT1A CPXM2 CRAT CSNK2A1 CSNK2A3 CSPP1 CTSE CTU2 CUX1 CXCL11 CXXC4 CYB5R2 DAB2IP DDB1 DHX40 DMC1 DMRTB1 DNAJB2 DOHH DPH6 DPM2 DRC7 DYDC2 DYRK3 ECT2L EFNA4 EIF2S1 EPB41 EPB41L5 ERAL1 EVC EXOC7 F11R FAM234B FBXO9 FBXW8 FDPS FLCN FRY FUNDC1 FXN FZD7 GADD45A GCLM GIGYF2 GLT8D1 GLUL GPR146 GPR179 GRIP2 GTF2I GTF3C5 GYPE H2AC25 HAS2 HDAC7 HIC1 HIF3A HMBS HMGCLL1 HMGN2 HNRNPA1L2 HNRNPK HOXB6 HPS1 HTR3D HTRA4 ICE1 IFT27 IFT52 IFT70A IKZF2 IL15 INO80 INPP5F INTS7 IQCC JAGN1 KANSL3 KCNMB2 KCTD6 KLF1 KLHL18 KLHL5 KMT2E KRTAP20-3 KRTAP4-7 KRTAP5-1 L3MBTL1 LARP1 LBH LENG1 LGALS3 LILRA4 LILRB5 LIPT1 LMAN2L LOXL4 LRBA LRPAP1 LSG1 MACF1 MAGEA6 MAN1A1 MAP2K3 MAP2K6 MAPK10 MED15 MED9 MERTK MET METTL15 MEX3A MISP MMP3 MOG MPC2 MRM2 MRPL21 MSI2 MSMO1 NAPA NCBP3 NCDN NECAB3 NEIL1 NEK3 NF2 NGRN NKX3-1 NPAS2 NR1D1 NR2E1 NRSN2 NSD3 NSUN2 NTHL1 NUP98 NUTM2A OMG OR10A6 OR1D4 OR1J2 OR2T35 OR2T8 OR2W3 OR5AS1 OSBP OSCP1 PABIR1 PABPC5 PACRG PARP6 PCBP1 PCGF6 PCTP PCYT2 PDCD10 PEG10 PGGT1B PHAX PIK3R1 PITPNM2 PLA2G4D PNMA2 PPIP5K1 PPM1A PPP1R1C PRAMEF10 PRICKLE2 PRKAB1 PTCHD4 PTGER3 PTPRA PTPRG PWWP2B PZP RAB2B RAB40A RAB42 RAB6A RAMP2 RBM15B RCAN2 RECQL5 REDIC1 REXO4 RFESD RFFL RFX4 RFXAP RHOBTB1 RIPOR3 RIPPLY1 RLBP1 RNF121 RNF128 RNF34 RTEL1 RUNX1T1 S100A13 SAMD15 SCAND3 SCX SELENON SELENOS SERF1A SERPINB11 SERPING1 SERTAD3 SF3A1 SFTPB SHMT1 SHOX2 SLC10A7 SLC13A1 SLC18A1 SLC22A16 SLC25A26 SLC29A2 SLC35G6 SLC46A3 SLC48A1 SLC6A20 SLC6A9 SLC71A2 SLITRK1 SMCHD1 SMCO1 SMG8 SNTA1 SNX22 SNX29 SOHLH2 SPATA2L SPATA3 SPATC1 SPG21 SPINDOC SPINK13 SPMIP8 SPRR1B SPTA1 SPTBN2 SPTLC1 SSX4B ST6GALNAC4 ST8SIA3 STAU1 STRN SWT1 SYNE3 TAF6L TBC1D20 TBCEL TCP11L2 TDRD12 TEC TENT5D TFCP2 TFDP2 TFPI TIMM17A TIMP2 TMC3 TMC8 TMEM187 TMEM219 TMEM38B TMPRSS7 TNRC18 TOMM20L TPM1 TRIM36 TSPAN7 TSPY1 TTC17 TTC32 TTLL3 TTYH1 UBE2V1 UBE4B UBL7 UBQLN1 UBXN7 URGCP USH2A WDR5 WNK3 XPOT ZBTB6 ZFYVE26 ZNF107 ZNF14 ZNF197 ZNF23 ZNF319 ZNF35 ZNF354A ZNF483 ZNF783
